Paper: PMC9849452
Source: Rummagene, which extracts columns of genes from supplementary tables. Genes are given as human symbols even where the study used another organism, and not in the table's order.

Column: 41598_2023_27792_MOESM2_ESM.xlsx-Supplement_table_3-Unnamed_1
Caption: genotype with highest enrichment scores included PBK, MAL, TLX1, PRKCA and RAG1 (Supplementary Tables **1,3,4**)  Supplementary Tables
Genes (658): CCN6 KLF9 CLDN18 HOXA5 ZNF585A RALGAPA2 TNPO1 NBAS SMCO3 TTC29 PABPC4L TPSAB1 SMPDL3B RMND5A EYS APP CADM4 PLCE1 PDK1 GALNT16 PSD3 CNKSR2 PWWP2B B3GALNT2 TBL1X EYA4 MZT1 SRSF3 NRGN SLC43A2 KDM4B TDRD5 IL18 CDKAL1 MLNR SLC13A3 PTBP3 ENO3 UBE2E1 UBE2Z PPP3R1 SH2D1A RAP2A FAM221A SLC75A1 ATPSCKMT SV2C PPIL2 ANTXR2 SETD7 HEG1 SLC24A3 HYOU1 SYNE2 SCAI ADCY7 RGS13 PURG ALDH3A2 EHD3 TIAM1 TRAPPC12 ECPAS CARM1 N4BP2 CCDC136 CC2D2A E2F3 ADPRH GGCX MGAT4B VANGL2 ABCF2 EPHA4 SYNE1 SEZ6L CA8 MYO18B PLK2 RALGPS2 PTGS1 UBE2H SLC35A4 SLC6A2 TMEM43 MACC1 KIDINS220 SNTB1 MICU2 ANGPTL6 RGS8 CYB561D2 POU2F2 RUNX3 ADGRE1 PLAGL1 ESD EN2 PNN SCN11A SHH RBMX ANGPTL2 NDST1 MORF4L1 PDAP1 PHTF1 RBFOX2 TMOD3 CAMK1D LDHC DCTN3 FAM24B STATH KLK2 PRPF40A CCND2 EPHX4 SLITRK6 SGTB HSF1 UCK1 PTPRN2 TMEM62 GPRASP2 SBF2 TMEM106B FAT1 SWAP70 CASP9 NBN LHX1 SLC35D1 SRI SCAMP4 MMP19 TSPAN13 PRL CMTM2 CYP19A1 AGTRAP WDR1 PRUNE2 GOLGA8A CHRNA3 ADAM19 PRR5 MAOA LRRFIP2 MLKL PSTPIP2 ULK2 NTRK1 C3orf18 ZFP28 UPF2 NR4A1 RALGDS ACTR3 ARHGAP21 MAD2L2 CYTL1 ADAMTS6 RHOQ RORA IGFBP3 PTK2 RAVER2 RTL10 NFAT5 GNB4 ELP1 FGFR1 IFNGR1 TOMM5 ADGRV1 MEF2C PRSS23 TFR2 TRMT44 ERMP1 KDM1B CCDC25 CD180 SYK CCDC50 PREP NRAP DPF3 HOXA6 CD99 DYRK1A KLK15 HIVEP2 VAMP3 FOXP1 PNMA8A FBXO38 ZBTB16 RABGGTA TFEC RASA3 MLC1 VCL SLC25A46 NCF4 CPD TRPC5 POGLUT2 CXXC5 CHD4 TRIM10 SPON1 SLC30A4 CD47 PRKD3 FZD7 SLC11A2 SCGB3A1 PKM FHL1 SPTLC1 CTBP2 SPRY2 CELF5 IRS2 JAKMIP2 DCUN1D5 IFT57 ACTR10 CTNNBIP1 SCD5 PTCD2 HYI TP53BP1 C1orf21 RGS5 WIPI1 CDIP1 SIAE RNF150 MRM1 MX1 EPS15L1 TLCD2 MARCHF2 DMD MXD3 EFNA2 TSPAN32 ATP8B2 SIDT1 PLSCR2 MTFR1 SOCS4 BAG1 RAPGEF2 NCR3 SUOX HLA-DOA ZNF394 FZD2 SIRPG STAB1 VAPA CA6 CBLN2 GNAL SLC29A2 ANO2 TOP1 ZNF664 TBC1D16 SNX5 NOL7 DOC2B TES USP12 CAMSAP1 CALN1 PLEKHB2 SORBS3 LRRC28 FTL IER2 DTX3 EVA1B ACY3 FXN PRKAR2A KRT37 CCM2L SLC2A1 TIGD4 CDC37L1 PRCP WDR44 MYPN FBXL7 TFAP2B CPEB3 TPSB2 ICA1 ALG1 TM9SF1 SLC38A12 RBM26 LY86 DCLK2 HYCC1 SSU72 MYO19 GDI2 TRAM1L1 PARL EXOC6 AGPS FRY MAP7 AADAT LRR1 LRRC58 IL15 KCTD1 TOB1 PBOV1 CD248 SMAD5 ACAP2 ADARB2 UTS2 CHP1 PRKAG2 KLRB1 SSH1 GRIA2 ZNF543 DHX36 FAM169A TMEM63A MYL7 NPTX2 CENPU AQR NFX1 GSPT1 WDR26 RPL31 PNPLA7 RGS3 ARHGEF26 DNAJA1 ZNF185 NCOR1 CCDC169 ADGRL3 SARM1 MINK1 IFNA4 TCF7L2 CTHRC1 CKAP2 MAP3K1 PDLIM5 NETO1 LDLRAD4 PSME4 TIAL1 PXYLP1 HCFC1R1 DYNLT3 NUP35 SPTLC2 TAF7L RIN3 ETV5 EFHC2 NOC4L RHOU ZNF77 RPS6KA6 PCDH9 APTX UQCRC2 PACSIN2 SLF2 USP54 TNFAIP1 CCDC24 CAMK2D PKIA RANBP9 PSME3IP1 PCM1 ATF6 GALNT1 PCNX2 AHR HYAL3 MFSD12 GLYR1 THRB TMEM200A DCSTAMP OSBPL3 FBXO45 MADD RBMXL1 CDKN1C FNDC3A PIK3CD SEC31A TMED1 COL18A1 DYNLL2 BTD NPEPPS DGKE EXOG TRPS1 TRMT5 L1TD1 GALNT10 PARP14 TSR2 QKI ZNF667 SENP3 SH3BGR ZEB2 SNAP25 CSK SPAG8 ZNF496 PHF11 TOP3B ATXN1 ZC4H2 PRKAB1 ACP5 ZNF451 SATB2 PALM2AKAP2 FAM163A C5orf63 ZNF286A EPB41L4A CDCA2 DEPDC7 FES NCBP1 BBOF1 EGFL7 TRAK1 DCP2 GLS ARL6IP5 FAM110C PANX1 DLGAP4 ELL2 MCUB CARS1 RABGAP1L MBD2 MED24 ATXN7L1 EPM2AIP1 LAT2 CNKSR3 MMRN2 EFHD2 TGFB1 STAR PDE4A GJB2 MDM2 ITM2C PPP2R2C JUP TZMP1 TNFSF13 TRANK1 IGF2R PLA2G4C RUFY2 KIF1B PLXNA4 G3BP1 TC2N ABHD12B RAB30 RUNX2 EPAS1 SEC11A KDM6A SETD3 ZCRB1 NANP ACTN4 BAG3 TARP HPGDS B3GALT5 CCR9 SRD5A1 CLEC7A CTSA EFCAB14 STN1 CUL1 SCAMP1 LAMC1 TNF GLUD2 E2F7 ASAH1 POLR1A LPCAT2 ZNF711 ANKRD27 ARID4B CHRM3 MAN2B1 FSAF1 SQOR MGLL MAPRE1 SYT16 NFE2L1 JCHAIN SLC44A3 BTBD7 DDB1 PLEKHA7 CCDC68 PRSS12 HNRNPH1 GPLD1 LRRFIP1 DNAAF6 BTK NCK1 RDH13 SALL3 PEX26 PSD4 CAMK4 RTN4 AP4E1 TET2 SOX13 SAMD3 IDS P3H4 NUP88 THEM4 GALC SCN7A MANBA FXYD4 TCEA3 FILIP1 FBXO25 RC3H1 ANO6 ARHGEF10L SHISA2 SSR1 CACNB3 EHD4 PABPC1 RS1 C1QTNF4 SLC7A6OS GJA1 ACTR3B CSF2RB ABCB1 GNRH1 SKIC8 TBC1D17 NR4A3 IGF2BP1 HHIP MAGI1 YME1L1 KCNK12 MCCC1 ZNF101 NAB1 PRKX MOV10 IYD NCKAP1 DLST TMC6 CD244 VEGFC SMC5 DTD1 ARHGAP32 ZNF740 ZG16 ABI2 MAF ESRRA CAV2 SHOX2 SIPA1 ZNF85 PAPOLA CSF1 LMO4 FOXA1 EIF4E3 KCNQ5 FYB1 FABP7 GBA3 TENT5A RPLP0 BTG2 PRKCB C1QTNF1 HDAC9 ZNF346 FNDC3B DCN COL9A2 DAPK1 SEPTIN6 CDC20B TRO RTF2 GCLC RPN2 OSBPL8 DOCK4 TRIM58 CDYL GAD1 AP1S2 KLC1 NMRAL1 EPG5 RNF157 NNMT PWWP3B CDKL5 PRAP1 VGLL4 ITGB8 SETD6 AIP KLF11 WSB1 PAH

Column: 41598_2023_27792_MOESM2_ESM.xlsx-Supplement_table_5-Unnamed_3
Caption: genotype with highest enrichment scores included PBK, MAL, TLX1, PRKCA and RAG1 (Supplementary Tables **1,3,4**)  Supplementary Tables
Genes (6): ADAM28 RNASEH2A AAK1 FBXO21 CDK2 ALOX5

Column: 41598_2023_27792_MOESM2_ESM.xlsx-Supplement_table_5-Unnamed_4
Caption: genotype with highest enrichment scores included PBK, MAL, TLX1, PRKCA and RAG1 (Supplementary Tables **1,3,4**)  Supplementary Tables
Genes (6): BCL2 ALOX5AP ABCC10 ASAH1 CDK4 POLD3

Column: 41598_2023_27792_MOESM2_ESM.xlsx-Supplement_table_5-Unnamed_5
Caption: genotype with highest enrichment scores included PBK, MAL, TLX1, PRKCA and RAG1 (Supplementary Tables **1,3,4**)  Supplementary Tables
Genes (6): ANKZF1 PRKCA HSPA4 ATP6V1A FEN1 CDK6

Column: 41598_2023_27792_MOESM2_ESM.xlsx-Supplement_table_5-Unnamed_6
Caption: genotype with highest enrichment scores included PBK, MAL, TLX1, PRKCA and RAG1 (Supplementary Tables **1,3,4**)  Supplementary Tables
Genes (6): CDK7 POLA2 BASP1 CDK9 JUNB APBA2

Column: 41598_2023_27792_MOESM2_ESM.xlsx-Supplement_table_5-Unnamed_7
Caption: genotype with highest enrichment scores included PBK, MAL, TLX1, PRKCA and RAG1 (Supplementary Tables **1,3,4**)  Supplementary Tables
Genes (6): BCL11A SAP30L CDKN1A PGGHG PDCD4 RNASEH1

Column: 41598_2023_27792_MOESM2_ESM.xlsx-Supplement_table_5-Unnamed_8
Caption: genotype with highest enrichment scores included PBK, MAL, TLX1, PRKCA and RAG1 (Supplementary Tables **1,3,4**)  Supplementary Tables
Genes (6): RPA4 BCL2L2 TLE4 ATXN7 CDKN1B CCL5

Column: 41598_2023_27792_MOESM2_ESM.xlsx-Supplement_table_5-Unnamed_9
Caption: genotype with highest enrichment scores included PBK, MAL, TLX1, PRKCA and RAG1 (Supplementary Tables **1,3,4**)  Supplementary Tables
Genes (6): STAG1 TMEM106C BNIP3 BMP2K LIG1 DOK2

Column: 41598_2023_27792_MOESM2_ESM.xlsx-Supplement_table_5-Unnamed_10
Caption: genotype with highest enrichment scores included PBK, MAL, TLX1, PRKCA and RAG1 (Supplementary Tables **1,3,4**)  Supplementary Tables
Genes (5): SLC4A1AP MCM2 CDKN1C BTK UGCG

Column: 41598_2023_27792_MOESM2_ESM.xlsx-Supplement_table_5-Unnamed_11
Caption: genotype with highest enrichment scores included PBK, MAL, TLX1, PRKCA and RAG1 (Supplementary Tables **1,3,4**)  Supplementary Tables
Genes (5): CDKN2A SPOCK2 CAMK2N1 MCM3 IGF2R

Column: 41598_2023_27792_MOESM2_ESM.xlsx-Supplement_table_5-Unnamed_12
Caption: genotype with highest enrichment scores included PBK, MAL, TLX1, PRKCA and RAG1 (Supplementary Tables **1,3,4**)  Supplementary Tables
Genes (6): CD2 MCM4 CAT CBFA2T2 CDKN2B CX3CR1

Column: 41598_2023_27792_MOESM2_ESM.xlsx-Supplement_table_5-Unnamed_13
Caption: genotype with highest enrichment scores included PBK, MAL, TLX1, PRKCA and RAG1 (Supplementary Tables **1,3,4**)  Supplementary Tables
Genes (6): MCM5 CBFA2T3 PRKAG2 CD28 CDKN2C YLPM1

Column: 41598_2023_27792_MOESM2_ESM.xlsx-Supplement_table_5-Unnamed_14
Caption: genotype with highest enrichment scores included PBK, MAL, TLX1, PRKCA and RAG1 (Supplementary Tables **1,3,4**)  Supplementary Tables
Genes (6): MCCC1 CDK2AP1 IL23A CDKN2D CD3D MCM6

Column: 41598_2023_27792_MOESM2_ESM.xlsx-Supplement_table_5-Unnamed_15
Caption: genotype with highest enrichment scores included PBK, MAL, TLX1, PRKCA and RAG1 (Supplementary Tables **1,3,4**)  Supplementary Tables
Genes (6): CD3E CHPT1 SERPINF1 VNN2 MCM7 ANAPC10

Column: 41598_2023_27792_MOESM2_ESM.xlsx-Supplement_table_5-Unnamed_16
Caption: genotype with highest enrichment scores included PBK, MAL, TLX1, PRKCA and RAG1 (Supplementary Tables **1,3,4**)  Supplementary Tables
Genes (6): DIPK1A CKS2 PGRMC1 CD3G MAD2L2 PCNA

Column: 41598_2023_27792_MOESM2_ESM.xlsx-Supplement_table_5-Unnamed_17
Caption: genotype with highest enrichment scores included PBK, MAL, TLX1, PRKCA and RAG1 (Supplementary Tables **1,3,4**)  Supplementary Tables
Genes (6): STAG2 SH2B1 CLIC4 POLE3 FLT3LG CD5

Column: 41598_2023_27792_MOESM2_ESM.xlsx-Supplement_table_5-Unnamed_18
Caption: genotype with highest enrichment scores included PBK, MAL, TLX1, PRKCA and RAG1 (Supplementary Tables **1,3,4**)  Supplementary Tables
Genes (6): SAMHD1 POLA1 CD6 CEBPZ PTTG2 CORO1C

Column: 41598_2023_27792_MOESM2_ESM.xlsx-Supplement_table_5-Unnamed_19
Caption: genotype with highest enrichment scores included PBK, MAL, TLX1, PRKCA and RAG1 (Supplementary Tables **1,3,4**)  Supplementary Tables
Genes (6): SIRPG YBX3 POLD1 CD96 RBBP9 GADD45G

Column: 41598_2023_27792_MOESM2_ESM.xlsx-Supplement_table_5-Unnamed_20
Caption: genotype with highest enrichment scores included PBK, MAL, TLX1, PRKCA and RAG1 (Supplementary Tables **1,3,4**)  Supplementary Tables
Genes (6): CSF2RB DBF4 POLD2 ITGB7 CDC14A ARL3

Column: 41598_2023_27792_MOESM2_ESM.xlsx-Supplement_table_5-Unnamed_21
Caption: genotype with highest enrichment scores included PBK, MAL, TLX1, PRKCA and RAG1 (Supplementary Tables **1,3,4**)  Supplementary Tables
Genes (6): FBXW11 YWHAQ MYBL1 CTBP2 POLE CDR2

Column: 41598_2023_27792_MOESM2_ESM.xlsx-Supplement_table_5-Unnamed_22
Caption: genotype with highest enrichment scores included PBK, MAL, TLX1, PRKCA and RAG1 (Supplementary Tables **1,3,4**)  Supplementary Tables
Genes (6): CTNNA1 CASP8 POLE2 CHD3 CHEK1 PRF1

Column: 41598_2023_27792_MOESM2_ESM.xlsx-Supplement_table_5-Unnamed_23
Caption: genotype with highest enrichment scores included PBK, MAL, TLX1, PRKCA and RAG1 (Supplementary Tables **1,3,4**)  Supplementary Tables
Genes (6): PRIM1 CPNE9 ARMCX2 CHEK2 CD226 DAPK1

Column: 41598_2023_27792_MOESM2_ESM.xlsx-Supplement_table_5-Unnamed_24
Caption: genotype with highest enrichment scores included PBK, MAL, TLX1, PRKCA and RAG1 (Supplementary Tables **1,3,4**)  Supplementary Tables
Genes (6): DUSP6 POLE4 CCR7 NSG1 HMOX2 CREBBP

Column: 41598_2023_27792_MOESM2_ESM.xlsx-Supplement_table_5-Unnamed_25
Caption: genotype with highest enrichment scores included PBK, MAL, TLX1, PRKCA and RAG1 (Supplementary Tables **1,3,4**)  Supplementary Tables
Genes (6): GADD45A DYNLL1 DGKA SLC39A6 GRB2 POLD4

Column: 41598_2023_27792_MOESM2_ESM.xlsx-Supplement_table_5-Unnamed_26
Caption: genotype with highest enrichment scores included PBK, MAL, TLX1, PRKCA and RAG1 (Supplementary Tables **1,3,4**)  Supplementary Tables
Genes (6): DNAJB1 E2F1 ELOVL6 EAF2 PDAP1 RFC1

Column: 41598_2023_27792_MOESM2_ESM.xlsx-Supplement_table_5-Unnamed_27
Caption: genotype with highest enrichment scores included PBK, MAL, TLX1, PRKCA and RAG1 (Supplementary Tables **1,3,4**)  Supplementary Tables
Genes (6): PCSK7 DOCK9 EGR1 RFC2 KLF12 E2F2

Column: 41598_2023_27792_MOESM2_ESM.xlsx-Supplement_table_5-Unnamed_28
Caption: genotype with highest enrichment scores included PBK, MAL, TLX1, PRKCA and RAG1 (Supplementary Tables **1,3,4**)  Supplementary Tables
Genes (6): IL10RA DPP4 E2F3 RFC3 SLC7A6 EVI5

Column: 41598_2023_27792_MOESM2_ESM.xlsx-Supplement_table_5-Unnamed_29
Caption: genotype with highest enrichment scores included PBK, MAL, TLX1, PRKCA and RAG1 (Supplementary Tables **1,3,4**)  Supplementary Tables
Genes (6): E2F4 DYRK2 MR1 PRKCE FCGR2A RFC4

Column: 41598_2023_27792_MOESM2_ESM.xlsx-Supplement_table_5-Unnamed_30
Caption: genotype with highest enrichment scores included PBK, MAL, TLX1, PRKCA and RAG1 (Supplementary Tables **1,3,4**)  Supplementary Tables
Genes (6): RFC5 E2F5 FNBP1L PDCD6IP ECHDC2 GMIP

Column: 41598_2023_27792_MOESM2_ESM.xlsx-Supplement_table_5-Unnamed_31
Caption: genotype with highest enrichment scores included PBK, MAL, TLX1, PRKCA and RAG1 (Supplementary Tables **1,3,4**)  Supplementary Tables
Genes (6): EEIG1 RPA1 EP300 PARP8 GNG5 BPHL

Column: 41598_2023_27792_MOESM2_ESM.xlsx-Supplement_table_5-Unnamed_32
Caption: genotype with highest enrichment scores included PBK, MAL, TLX1, PRKCA and RAG1 (Supplementary Tables **1,3,4**)  Supplementary Tables
Genes (6): NPPC GATA3 ABL1 GSTP1 RPA2 MEGF9

Column: 41598_2023_27792_MOESM2_ESM.xlsx-Supplement_table_5-Unnamed_33
Caption: genotype with highest enrichment scores included PBK, MAL, TLX1, PRKCA and RAG1 (Supplementary Tables **1,3,4**)  Supplementary Tables
Genes (5): DAG1 H3-3A RPA3 GPRASP1 ANAPC13

Column: 41598_2023_27792_MOESM2_ESM.xlsx-Supplement_table_5-Unnamed_34
Caption: genotype with highest enrichment scores included PBK, MAL, TLX1, PRKCA and RAG1 (Supplementary Tables **1,3,4**)  Supplementary Tables
Genes (5): H3-3B MTF2 SFN SSBP1 GNGT2

Column: 41598_2023_27792_MOESM2_ESM.xlsx-Supplement_table_5-Unnamed_35
Caption: genotype with highest enrichment scores included PBK, MAL, TLX1, PRKCA and RAG1 (Supplementary Tables **1,3,4**)  Supplementary Tables
Genes (6): DUSP12 RNASEH2B ZBTB7A HABP4 GSK3B HBA1

Column: 41598_2023_27792_MOESM2_ESM.xlsx-Supplement_table_5-Unnamed_36
Caption: genotype with highest enrichment scores included PBK, MAL, TLX1, PRKCA and RAG1 (Supplementary Tables **1,3,4**)  Supplementary Tables
Genes (6): BCL11B ANAPC2 HBA2 HERC6 HUWE1 RNASEH2C

Column: 41598_2023_27792_MOESM2_ESM.xlsx-Supplement_table_5-Unnamed_37
Caption: genotype with highest enrichment scores included PBK, MAL, TLX1, PRKCA and RAG1 (Supplementary Tables **1,3,4**)  Supplementary Tables
Genes (5): MYCN HIVEP2 ANAPC4 TRIB2 HBB

Column: 41598_2023_27792_MOESM2_ESM.xlsx-Supplement_table_5-Unnamed_39
Caption: genotype with highest enrichment scores included PBK, MAL, TLX1, PRKCA and RAG1 (Supplementary Tables **1,3,4**)  Supplementary Tables
Genes (5): RAB5A GADD45B IL11RA HDAC2 HHEX

Column: 41598_2023_27792_MOESM2_ESM.xlsx-Supplement_table_5-Unnamed_40
Caption: genotype with highest enrichment scores included PBK, MAL, TLX1, PRKCA and RAG1 (Supplementary Tables **1,3,4**)  Supplementary Tables
Genes (5): IL32 H1-2 MAD2L1 TEK BCL2L11

Column: 41598_2023_27792_MOESM2_ESM.xlsx-Supplement_table_5-Unnamed_41
Caption: genotype with highest enrichment scores included PBK, MAL, TLX1, PRKCA and RAG1 (Supplementary Tables **1,3,4**)  Supplementary Tables
Genes (5): SMAD2 IL7R SMAD7 H2AC6 PRDM5

Column: 41598_2023_27792_MOESM2_ESM.xlsx-Supplement_table_5-Unnamed_43
Caption: genotype with highest enrichment scores included PBK, MAL, TLX1, PRKCA and RAG1 (Supplementary Tables **1,3,4**)  Supplementary Tables
Genes (5): SLC16A6 HSPA1L H2BC5 ITK SMAD4

Column: 41598_2023_27792_MOESM2_ESM.xlsx-Supplement_table_5-Unnamed_48
Caption: genotype with highest enrichment scores included PBK, MAL, TLX1, PRKCA and RAG1 (Supplementary Tables **1,3,4**)  Supplementary Tables
Genes (5): SMO GPR3 LCK H2BC12 MCM6

Column: 41598_2023_27792_MOESM2_ESM.xlsx-Supplement_table_5-Unnamed_49
Caption: genotype with highest enrichment scores included PBK, MAL, TLX1, PRKCA and RAG1 (Supplementary Tables **1,3,4**)  Supplementary Tables
Genes (5): FAS BTC HLA-DRA MCM7 LDLRAP1

Column: 41598_2023_27792_MOESM2_ESM.xlsx-Supplement_table_5-Unnamed_51
Caption: genotype with highest enrichment scores included PBK, MAL, TLX1, PRKCA and RAG1 (Supplementary Tables **1,3,4**)  Supplementary Tables
Genes (5): MYC NCOR2 POU2F2 HLA-DRB4 MAL

Column: 41598_2023_27792_MOESM2_ESM.xlsx-Supplement_table_5-Unnamed_53
Caption: genotype with highest enrichment scores included PBK, MAL, TLX1, PRKCA and RAG1 (Supplementary Tables **1,3,4**)  Supplementary Tables
Genes (5): ATM TRA IGF2BP2 MGAT4A HINT2

Column: 41598_2023_27792_MOESM2_ESM.xlsx-Supplement_table_5-Unnamed_55
Caption: genotype with highest enrichment scores included PBK, MAL, TLX1, PRKCA and RAG1 (Supplementary Tables **1,3,4**)  Supplementary Tables
Genes (5): RPUSD4 NAP1L2 JCHAIN FZR1 GPR65

Column: 41598_2023_27792_MOESM2_ESM.xlsx-Supplement_table_5-Unnamed_56
Caption: genotype with highest enrichment scores included PBK, MAL, TLX1, PRKCA and RAG1 (Supplementary Tables **1,3,4**)  Supplementary Tables
Genes (5): SP100 ANAPC5 IL1B NELL2 SMARCC1

Column: 41598_2023_27792_MOESM2_ESM.xlsx-Supplement_table_5-Unnamed_57
Caption: genotype with highest enrichment scores included PBK, MAL, TLX1, PRKCA and RAG1 (Supplementary Tables **1,3,4**)  Supplementary Tables
Genes (5): MUC1 CXCL8 NMT2 ANAPC7 LY9

Column: 41598_2023_27792_MOESM2_ESM.xlsx-Supplement_table_5-Unnamed_58
Caption: genotype with highest enrichment scores included PBK, MAL, TLX1, PRKCA and RAG1 (Supplementary Tables **1,3,4**)  Supplementary Tables
Genes (5): KIF1C ADA NOSIP IRF8 ANAPC11

Column: 41598_2023_27792_MOESM2_ESM.xlsx-Supplement_table_5-Unnamed_59
Caption: genotype with highest enrichment scores included PBK, MAL, TLX1, PRKCA and RAG1 (Supplementary Tables **1,3,4**)  Supplementary Tables
Genes (5): CTIF IMMT PLK1 SP140 NR3C2

Column: 41598_2023_27792_MOESM2_ESM.xlsx-Supplement_table_5-Unnamed_60
Caption: genotype with highest enrichment scores included PBK, MAL, TLX1, PRKCA and RAG1 (Supplementary Tables **1,3,4**)  Supplementary Tables
Genes (5): PPP1R26 TIPE1 PASK ATR ASCC2

Column: 41598_2023_27792_MOESM2_ESM.xlsx-Supplement_table_5-Unnamed_61
Caption: genotype with highest enrichment scores included PBK, MAL, TLX1, PRKCA and RAG1 (Supplementary Tables **1,3,4**)  Supplementary Tables
Genes (5): PCNX1 PRKDC TMEM131L MXD4 KIF13A

Column: 41598_2023_27792_MOESM2_ESM.xlsx-Supplement_table_5-Unnamed_62
Caption: genotype with highest enrichment scores included PBK, MAL, TLX1, PRKCA and RAG1 (Supplementary Tables **1,3,4**)  Supplementary Tables
Genes (5): KLF10 RAD21 PDE3B PDRG1 FYB1

Column: 41598_2023_27792_MOESM2_ESM.xlsx-Supplement_table_6-Unnamed_1; 41598_2023_27792_MOESM2_ESM.xlsx-Supplement_table_6-Unnamed_2
Caption: genotype with highest enrichment scores included PBK, MAL, TLX1, PRKCA and RAG1 (Supplementary Tables **1,3,4**)  Supplementary Tables
Genes (82): IL11RA CDC50B SPTAN1 MAN1C1 SYNE2 SKAP1 TRAF3IP3 MAL ICOS CD2 PLAAT4 GPRASP1 STAT4 ZBTB25 IL32 ELAPOR1 SFI1 MT1F VAMP1 DOCK9 MGAT4A CDC14A PASK TNFRSF25 CD5 PRKCH GATA3 TCF7 SPOCK2 DGKA PLEKHG5 HIVEP2 TRA NELL2 LDLRAP1 CAMK2N1 NMT2 PRSS1 NAP1L2 CHD3 CD3D IL7R NSG1 RORA DPP4 ANKZF1 DYRK2 TRAT1 PRKCQ KCNA3 LIMK2 BNIP3 CD96 CD3E KIF5C NCOR2 NR3C2 SMYD2 LAT CD28 PDE3B ECHDC2 CD6 HABP4 NOSIP CPNE9 APBA2 PCNX1 HERC6 ABCC10 PITPNC1 LCK PGGHG ITK ATXN7 SUPT3H CDR2 ZAP70 PATJ DNAJB1 CD3G EEIG1

Column: 41598_2023_27792_MOESM2_ESM.xlsx-Supplement_table_7-Unnamed_1; 41598_2023_27792_MOESM2_ESM.xlsx-Supplement_table_7-Unnamed_2
Caption: genotype with highest enrichment scores included PBK, MAL, TLX1, PRKCA and RAG1 (Supplementary Tables **1,3,4**)  Supplementary Tables
Genes (182): PDCD4 GSTM3 FBXW11 CBFA2T3 KIFAP3 ADGRG1 CEBPZ ADRB3 BCL2 PDCD6IP TPK1 CHCHD6 NPL IMMT SMARCC1 ITPR1 PER2 TLE4 FOXB1 LIMD2 SPART MYH2 MBTD1 MIDN KLF12 HDHD5 KRT10 DNAJB9 ITGA6 INSR APOA5 SPOCK2 SLC12A7 YLPM1 DLL1 ARHGAP35 SLC7A6 YJU2 AVPI1 CDK9 EN2 TSKS PLEKHA5 FBXO21 CALR NTRK3 BPHL HMGN5 SLC5A6 STXBP1 MTF2 WNT11 NPPC IRAK1 PRDM5 PLSCR2 TES RASSF2 HOXA6 PHC1 RUNX2 CD93 SLC39A6 MEIS1 GEMIN5 VEGFB MYCN TPM3 TACR2 NIPSNAP1 RBPMS RAP2A CBFA2T2 IL12RB1 HSPA4 ELOVL6 SLC1A1 MUC1 MPL KCNC1 ABL1 EDIL3 PAFAH2 MTOR CTBP2 ANXA10 HES2 ARL3 BTC NDN PGRMC1 CLASRP NT5C3B IGF2BP1 HSPA1L MYBBP1A ZCCHC3 ACADL PRKCE NCAM2 TEK PTPRM GJA1 GMPPB LTBR LGI4 HUWE1 IPO4 MXD4 CREM SLC4A8 MGAT3 FGF18 TMEM176B PEMT RS1 PGM2 TERF2 HIC1 IVNS1ABP HMGA2 PTOV1 POU2F2 SMYD5 MCCC1 SLC4A1AP PRR5 ITGB4 GSTM1 GADD45B NAV1 RPUSD4 MAPK6 RCN2 CCND2 SH2B1 DAG1 FUT8 PTPRCAP SARAF NUFIP1 PRSS12 HS1BP3 USP2 PTGDS PRKCH GATA2 CAMK2A RET HINT2 KIT GBP3 TMEM106C PPIC MTMR10 PDRG1 DUSP12 ACE TMSB10 GPX5 EFNA1 ADA HOXA4 SERPINF1 TIPE1 PCDH7 KRT18 KDELR1 CASP8 FLT3 GSTK1 SMAD1 WNT6 RNF138 HMOX2 SMO KLF4 SLC50A1 ARMCX2 FLNB RBBP9 BAZ1B

Column: 41598_2023_27792_MOESM2_ESM.xlsx-Supplement_table_8-Unnamed_1; 41598_2023_27792_MOESM2_ESM.xlsx-Supplement_table_8-Unnamed_2
Caption: genotype with highest enrichment scores included PBK, MAL, TLX1, PRKCA and RAG1 (Supplementary Tables **1,3,4**)  Supplementary Tables
Genes (92): BMP2K RAB31 TUBB6 LMO2 EVI5 OAZ1 TRIO YBX3 TFEC EGR1 SLC15A2 WASF1 TKT H2BC12 BASP1 H3-3B UCK2 H1-2 FNBP1L MAP3K20 CTIF CLIC4 CTBP2 LHFPL2 H2AC6 CTNNA1 CBFA2T3 PTK2 CAT MARCKS HBB KIF13A PDLIM1 HLA-DRA DAPK1 BCL11A ATP6V1A ASAH1 SORD HBA1 STK3 TSPAN13 JCHAIN FCGR2A HLA-DRB1 NUSAP1 H2BC5 CORO1C CDK2AP1 SYK XK GNG5 TNS3 LAMC1 H3-3A STX7 GSTP1 DUSP6 BCL2L2 TMT1A TCF4 HHEX HBG1 PDGFC RHOBTB1 IGF2BP3 IL1B CXCL8 PPP1R26 CKS2 CSF2RB IGF2BP2 SOX4 CHPT1 IRF8 LYN TRIM58 MPZL1 USP6NL BTK NCF4 EAF2 HLA-DRB4 PTGS1 KLF10 SKAP2 RBBP8 DYNLL1 LAT2 ST3GAL6 MEF2C HBA2

Column: 41598_2023_27792_MOESM2_ESM.xlsx-Supplement_table_9-Unnamed_1; 41598_2023_27792_MOESM2_ESM.xlsx-Supplement_table_9-Unnamed_2
Caption: genotype with highest enrichment scores included PBK, MAL, TLX1, PRKCA and RAG1 (Supplementary Tables **1,3,4**)  Supplementary Tables
Genes (54): IGF2R PARP8 GPR65 GPR3 MYBL1 SMAD7 CCR7 CX3CR1 FAS CCL5 SAP30L DIPK1A PRKCA CDK5R1 IL10RA PRF1 SAMHD1 CD226 TRA SLC16A6 NCOR2 IL23A GNGT2 PPARD PDAP1 CD1D LY9 SIRPG FYB1 MR1 KIF1C ATP11A ZBTB7A FLT3LG DOK2 RAB5A TMEM131L JUNB GMIP PRKAG2 PCSK7 GRK6 MEGF9 SP140 UGCG TRIB2 GRB2 ASCC2 VNN2 SP100 BCL11B BCL2L11 ITGB7 ALOX5AP
